Paper: PMC7488531 (part 2 of 2)
Gene lists read by software from the paper's tables and supplementary files (Rummagene). Names were converted to human gene symbols, whatever the organism studied; row order is not kept.

Column: 13287_2020_1914_MOESM3_ESM.xlsx-3480_genes-Unnamed_3
Caption: and HLC_GF identified 3480 differentially expressed genes (DEGs) using a criterion of FC > **2**  Additional file 3 Supplemental Table 2. List 3480 DEGs between HLC_SM and HLC_GF (FC > 2.0 and p < 0.05)
Genes (2165): ICA1 ANK2 CEP85L SOAT1 DSP NFIA MTHFD1L MPRIP ESYT1 ARSI JAK2 OBSL1 MSX2 PLA2G5 DOCK3 RUNX1T1 ATP1A1 TIMP2 ATP8A2 ACSM3 TMEM40 CCDC80 KATNBL1 TSPAN31 ARHGEF9 TTC28 SMAD7 DTNA C1orf116 MASP2 BCLAF1 ERMN CCR6 CAPN12 FAR1 COTL1 SLC39A11 BTAF1 COL4A2 GAS2 SIMC1 HPGD SCN9A SKP2 ISL1 DSC3 SH3GL3 ZFP1 AMPD3 PXK HAND1 MYO10 SRSF3 MYO19 BAG3 SYNC KLK8 AMOT RAB6B NUDCD1 HMGA2 CLCN3 PTH1R PIK3C2G S1PR3 SYNM FKBP7 ZEB1 CSRNP2 TSEN15 ABCA7 ABAT SLC24A3 UGT2B28 CFB DOCK1 SLC45A3 AMBP AHCYL1 PLAGL1 RSPO2 C1S NDC1 ARHGAP22 ABCG1 MANSC1 TRIM22 GSKIP ITM2A NSD3 CSTF3 GCAT EPB41L2 TRNP1 ETF1 HAS2 ANXA4 NOTCH1 XKRX SAMD4A ITGA8 SHMT1 TST CDC20 C9orf40 BDH1 TMEM154 CCT4 PRADC1 HNRNPA3 CD47 CLDN6 OSMR LRCH2 HSD17B2 MFSD6L ZSCAN18 ZNF780A SLFN12 NUMBL BSPRY HEY1 FRMD6 PHF8 HAL SCCPDH ATP11C MCOLN3 MDC1 IGFBP7 CES2 COBL HECTD2 ZNRF3 YAP1 SELENOW GALNT6 AARS1 MAP3K12 IRX5 PTPRD ONECUT2 PROM1 STK38L FCRLA HGD JAM3 SRP19 ENAH CLDN10 CLIC6 CCND3 USP42 TKFC GXYLT1 COQ10B KCTD21 MARK3 PDLIM3 CATSPER3 CYP11A1 CD2AP MVK THRA TUB EPHB4 CCDC93 ERI2 APBB1IP BRI3BP AGPS RBMS1 LGR5 ADGRA3 ADIPOR2 HTRA3 PODXL JRKL GLS AGA REXO2 LRCH1 AMZ2 RETSAT SPAG5 SRSF7 HIF3A JPT1 DDX19A THAP12 RCOR1 SLC35A3 COL1A2 NRGN C1R PTGER2 VLDLR SH3RF2 FLVCR2 AKAP12 DDT SP1 ELOVL5 FKBP10 ANTXR1 C1orf21 DUSP10 ENPP2 FRY SLCO5A1 CSRP1 OLR1 KLHL15 PEAR1 FXYD3 BDNF TMC4 KIF1B RFLNB UPK3A THBS2 RNF214 SLC16A3 DPPA4 SERPINI1 ALG10B HSPB7 ETV4 ADA TMEM45B KMT5B ARRDC4 ASGR2 SLC31A2 CCBE1 FBXO30 CFAP119 ST6GALNAC3 SUMF1 SLC1A6 ABLIM3 STEAP1 CLDN11 SMARCA2 NRARP POLR2L MCUB SMARCD3 SPA17 ABI2 KLC1 SPINK1 VANGL1 PALMD MARVELD2 LEPROTL1 CYP4V2 AXL MIA2 ITPR1 NTF4 COL8A2 GLYATL2 STEAP2 CKMT2 TMEM120B CXCL14 THBD KIF21A FOXA3 BNC2 DHRS7 RNF112 SLC17A5 PDLIM4 APOC2 TXNIP HNRNPDL SLC6A4 GBP1 SOCS1 BCL2L1 CRIP3 HEXA TMEM178A PAFAH2 TNNT1 EGLN3 TMEM43 AIFM2 TMEM132D AKR1B1 MSRB3 DUSP9 MEDAG TUBA3E FLRT3 MUC20 FST UBE2I ITSN1 TSPAN5 KIFAP3 SERPIND1 UBE2J1 CIB1 TENM2 GLTPD2 TP53I3 PHKA1 DZIP1 PTK7 GPC3 CYP3A5 RBMS3 TAF7 KCNJ2 SPAG9 PRKCH PCYOX1L MYO6 PALLD SPHK2 HMMR POGLUT3 PAIP2B ARL14 MTFP1 CEBPD TEX2 CYP39A1 ABCC3 PLEKHG4 DUSP6 SMOC2 LRRC28 HRG NUDT21 NR2C2AP PLPP5 MMP28 STARD3 SLC2A7 CYP24A1 CLTCL1 CHSY1 SERPINE3 APOA2 TMEM87B SLC39A2 TNNT2 MTMR11 POPDC1 UPK1B TMEM60 PPARA PMVK PKD2 SFXN5 MFAP2 FILIP1 GBP3 LRP8 DOCK9 LYAR MMP2 TAGLN SH3BGRL DCBLD1 NAP1L2 SUMF2 EGFR PYM1 GALNT10 MMAB SEC13 PDGFRA PCNX2 KCNE4 LIPC ABL2 HOXC8 COL11A1 FOXC1 MLLT10 NTS COX11 ERAP1 PAPPA DDR2 EMP3 GART MTHFD2 RAC2 CHST2 GTPBP4 CD200 EDEM2 FANCD2 ADAM28 SERPINE2 TMEM151A CUL3 NOX1 BICC1 TMF1 PDE3B DEGS1 SUSD1 DPP4 SERPINF2 SLC2A6 ZMIZ1 TMC3 GRK3 WNT5B CLDN18 PFN2 HBQ1 FN1 ZNF750 AGXT TM4SF5 HP SPTBN2 HOXC6 AKT3 KBTBD6 ANGPTL2 COL12A1 CDKN1A ENOX1 NPY1R KCNH2 EGFLAM BNC1 GPM6A IGFBP3 SIPA1L3 ITGB8 SLC43A3 LPGAT1 FSTL3 AHCTF1 VTCN1 PWP1 MINDY1 NUFIP2 PPP6C MYL7 TUBA1A BACE1 GJB6 FKBP4 TANC2 DTX3L TMTC2 ZNHIT6 SPIDR C2orf68 C18orf54 GLCCI1 FGA FAM3B MTG1 DDX21 SCPEP1 TXNDC16 TSPYL4 IFNAR2 IDI1 EPB41L5 CDCA2 PCP4L1 POU2AF1 ARVCF GP2 KCTD15 LOXL1 AVPR1A ADAMTS1 SELENOM SMIM3 L3HYPDH FNDC4 DCDC2 RERE GAL3ST1 MME FRZB DDIT4 PRPS2 PENK OCRL MAN1C1 PYCARD TWIST2 SULF1 CXCL1 POSTN RNF128 TENT5C ZNF175 CCNY SYK PFKFB4 HAND2 STX16 HIP1 CTPS1 GLI3 WASF1 TMEM200C SPRR1A PRKAA1 SBSPON DENND5A IRF2BPL CLMP SON NPNT RNF145 FAM174B EXOSC7 GRHL2 KRT222 SCAI VSIG10 AFAP1L2 COL6A2 ST14 NUDT14 XPOT ATP6V0B MINAR1 SLCO4C1 CCDC24 ZNF185 CASTOR1 NSMF STARD13 SEC63 PAOX SEMA5B WDFY3 INPP5F SOCS2 JUN KPNA5 FOXA1 RGS3 PABPC4L FAM120B SLC7A4 PROC CEACAM1 TNPO1 SI MMP1 CYP2S1 ELAVL1 DHRS2 FBXO9 PJA1 PDS5B EDN3 ENSA FAM76A HMOX1 SLPI FGF18 MAGED2 B3GNT6 BRSK2 SQOR INHBA TMSB10 SST DUSP4 NACA ARHGAP26 KIF22 SLC25A41 SERPINA3 GPR87 ERC2 ARMC9 GRAMD1A IL18R1 GALNT1 CDYL ARHGAP45 ZNF706 CAMK1 NIPBL NSD2 PAFAH1B1 GJA3 TFPI ARHGAP28 TFAP2C HOXB6 MFAP4 PKP2 SFTPD AGXT2 FABP1 LTBP1 FRAT1 GUCY1B1 CTTNBP2 ANO1 ZNF512B BMPER ADAMTS19 PTAFR DNAH5 ARRDC3 ATP1A2 PSMB8 IMPDH1 TCN1 PCDH7 APCDD1 AP5M1 SCARB2 ANKH CYRIA SLC23A2 ICAM3 NAMPT ZC3H14 NECTIN3 TCF4 MEIS2 KANK4 LRRC41 CD3D YPEL3 TMEM176A PDK4 CRISPLD1 GPR155 COA1 TMEM88 CYYR1 STAT4 JADE1 CD99 TMTC4 DGLUCY BRAF ENPEP CDKN2A COL18A1 PGLYRP2 UNC5B MTUS2 LRATD1 PTCH1 UGT2B15 SGMS2 GK HRH1 LIPH ASAP1 TMEM132C SMTNL2 TNFAIP3 HTRA1 MBL2 PBLD FHL3 NFAT5 MAML2 WIPI2 ERO1A HNRNPU WDR35 ROR1 HNRNPR SNAI2 ITLN2 MATN1 RPL37A S100A4 LRG1 KCNJ16 SIX4 SLC3A1 LRFN5 TTC32 ELF3 RTN4 CCDC107 KLK7 SNX25 ARSL RBPMS GSE1 TMEM163 NTRK2 ATP10D ISX C6 PHF2 ZNF331 GABPB2 DUOX2 PPP1R16A SACK1F DEPP1 INHBB SLIT2 PYGM ST3GAL5 ZFP42 AEBP2 STAR TPM1 PDGFD ZHX3 PNMT NKAIN4 RAB33A DIDO1 NRP2 LANCL1 VPS13A CAV1 NFIX TMX3 MFSD8 CCDC88C SFRP1 KCNAB3 SOX8 NFATC4 METTL9 NACA2 ECRG4 FMO1 HIVEP1 SMIM24 IFITM3 RHOU BCAT1 ARAP2 APLP1 CXADR HEY2 EIF1B NDRG2 PIAS3 TM4SF18 DACT1 IP6K3 LPCAT2 CDON XYLB ASRGL1 PC HACD4 ZNF626 ALDOB RASD1 OR10H3 DPY19L1 CD40 INPP4A LBH CYBRD1 REPS1 TSPO HYKK REG4 C11orf96 KCMF1 ADD2 BBX MUC4 NAV2 GBGT1 CCN4 SLC5A11 NR2F2 SLC1A5 POLR1H ZNF558 AHRR THOC5 CLU CSRP2 DNAJC6 NR3C1 ESRRG ACTC1 SEC16B COLEC12 F11R FAM13C HUS1 TJP1 NPY SLC25A23 TRIM9 FOXRED2 PPP1R9A IKZF2 CASP4 ZNF248 SPOCK2 RNF182 MYO5C RNF183 AIG1 STK26 KLF9 MPZL3 EIF4EBP1 PSPH LSR SLC2A1 STIMATE DMKN ECE1 METAP2 CSF2RA HLA-B PPAT ASNS PRSS35 SOS1 ITPRIP MAPKAP1 STRA6 HOXB2 RIMKLB DPY19L2 HYOU1 MPDZ LARP1B SKA1 NAGLU BRWD1 EMP2 RIOK1 SLC30A5 SLC27A6 SLC7A9 RASSF6 MAP4K4 CDH2 FHL1 TMEM144 KIF12 ENDOG PWWP2A FERMT1 CP APOF PMAIP1 CALD1 GSTM3 IFITM2 VWCE PDPN TLDC2 PRDM6 ITIH2 PKHD1L1 NEDD9 ARMC8 PEBP1 RBKS TSPAN2 CCND2 FAM171B MAN1A1 IGFBP5 LMCD1 HNRNPH3 UBE2E1 DNAJC3 MARVELD3 MBOAT2 EDNRB EFNB2 HOPX PHKG1 DNAJC22 SNAPC1 ABCC9 LHFPL6 CPA2 PCDHB14 HPS3 FBXO11 ZG16 FRAT2 L3MBTL1 TMCO1 RALGAPB TCEA3 SLC5A6 ISG15 SLC18A1 ADGRF1 HKDC1 HPCAL4 CEBPB NET1 RAB11FIP2 SEC24A FOXJ2 SESTD1 TEK GPX3 LIN7A PTGS2 RORA KCTD5 TMEM245 NSG1 RAB8B PTCHD4 VAMP4 SPATA13 ASAP3 GABPB1 CSNK1A1 ADGRE2 QKI TSHZ3 CNN1 FMR1 SLC25A16 BHMT TCEA2 RCAN2 TM7SF2 CUX1 NT5E CXCL2 ACOX1 TFAP2A ATF3 FOLR1 LGSN PLA2G1B COL15A1 KL FBN1 SLC2A9 ZCCHC24 IFITM1 FMO5 C2orf72 WNT5A DDHD2 SLC38A11 SHROOM1 C1orf210 GUCA1A HYI GDF6 ZNF69 NHLRC3 MTUS1 GAS1 LIFR AVP DDX60 STC1 SRSF2 PLAT LIMS1 MSX1 PPP1R3D VTI1B KRT6A CGNL1 SUGP2 DLK1 BTG3 TSHZ1 MYO7A SLC12A2 LONRF3 TFPI2 LRAT GPR37 SIPA1L2 CREB3L3 TBX4 ZNF552 FLT1 SLC15A2 NFIB LGR4 PIM1 EDIL3 NDN NIPAL2 CYP4B1 CTSK FARSB HSF2 ASGR1 TMEM100 NR3C2 CRABP2 PABPC1 TIAM1 CROT NTF3 SYNCRIP ULK2 SRD5A3 CHN1 CTSL IL18 DUSP1 RLIM ERLN LYRM1 CYP4F3 SCUBE3 PAFAH1B3 LTC4S MYC FBXO21 ADGRA2 EFCAB3 FREM2 ST3GAL3 PDE4D COL6A1 PBX1 ETS2 RFX6 EDEM1 LOXL2 CDH3 HABP2 COL4A3 GNA12 ZBED8 DEPDC7 XRCC4 SLC29A4 GYPC ACP3 CIDEC CDKN1C PPIP5K1 HADHA EML5 DSTYK BNIP5 HOXB7 EBP PPP1R1B WDR91 CA3 ATP2B1 AHSG HIKESHI GCH1 FXYD6 NSDHL DCAF17 OGG1 RHOF JPH2 LSM14A POGLUT1 COL5A2 EBNA1BP2 ANGPTL1 PLXNB1 ST3GAL6 COL5A1 GPX2 SPRED1 ZNF529 EPS15 NLGN4X SEC14L1 MYLK3 LITAF GLUL ACTG2 CTSZ MYRF GET1 BMP8B ALG13 PDE8B PRODH2 EPRS1 IGDCC3 PSD3 NEDD4 TSC22D3 ZNF280B HOXB5 ARHGAP44 JPH1 SVEP1 ITGB5 CAVIN1 WNT3 GABRB3 LAYN BHLHE40 TMEM25 FAN1 ABTB3 CCSAP TP53INP1 ZNF641 COL4A4 PLSCR1 NAP1L3 ALOX15B RUNX2 LPIN1 MRC2 F2 TBC1D32 COL3A1 ARL4C SINHCAF PPP2R5C PAQR3 CPSF6 SPIN4 TMEM190 PUS10 WWOX GPC5 CHST9 ZFPM2 LGI2 BCL7A CHML DAPK1 SLC35F3 ARHGAP5 LRP4 FZD2 CYP2U1 CDCA7 RFC3 SERPINA6 ARIH1 ACKR3 RDX PF4 SEMA5A TSFM TMEM53 TGOLN2 INTU RNASE4 SLC7A1 ATP7B SOBP WIPF1 SSBP2 CYSRT1 AFAP1L1 CLVS1 PDZRN3 CAV2 ZNF277 ZFP69 TMEM176B UBE2D1 OGFRL1 NAP1L1 FKBP14 UGT2B4 NKTR SIK3 GPC4 EPHB2 PGM2L1 IFT88 ODF2L AKAP19 SLC15A1 XPO4 KCTD8 KRAS CLDN15 VEZF1 FBLN2 SH3BP5 PTPN11 GIT2 SLC6A13 AKR1D1 STS ECHDC2 ORM1 YME1L1 SCIN TRPV6 CD248 ADRB2 BMP5 SPOCK3 PSME4 HACE1 NDUFS2 FBXO25 PCYT2 HMGCR GOLIM4 CALCOCO1 ST6GALNAC1 CYBA GABRP DR1 CIDEB COQ2 SEPSECS TWSG1 ANG SOAT2 RPIA NFKBIZ TRIB2 KRT7 MGP TRPM6 GPD1L PRLR FGF12 DMD CYB5D1 LOX CTSA SLC38A1 THUMPD2 FKTN EPHX3 CA11 MCMBP PAAF1 CNGA1 SERTAD4 TMEM98 CEP152 SNRPB DNAH2 TOMM40L ABCC1 ACSS2 CAB39L YTHDF1 APOB ANPEP FBXW7 TBC1D1 MTDH MEST DMTN MFAP5 SSX2IP PLPP3 RCN3 FOXN3 NCOR2 DDAH1 TMC7 KCNG3 PAG1 SSC4D CEP43 RAB11FIP3 GPATCH2 ICAM1 MRPL52 MACC1 SNX1 AKAP1 MAGOH DHRS7B SERGEF ADH1C SMAD6 DCAF16 CCNG1 ARCN1 COL6A3 GYS2 CD74 TPR NHS FYB2 CA8 RFTN1 DEPTOR TBC1D15 OXCT2 PLAAT3 FGF1 POLR3F CTBP2 UTY TNC SEMA3E ARHGEF28 GJA5 NAA25 TCEAL7 SLC46A1 TAF5L RASSF9 AGAP3 HMGN3 DHCR24 KCNK3 C1D USP47 EIF3J PDGFRB AGPAT2 NFKBIB MLEC GUCY1A1 DKK2 F5 SFTA2 PDGFRL AGFG1 PLCG2 EPHA7 PAPSS2 PARVA FIBIN BAG5 VGLL3 LRRC32 SRGAP2 TTN MAGEL2 LCOR FLNC UBAP2 PTPRZ1 BZW2 ARL5B ABCA10 ROBO2 NR1H4 NTN4 EXOC6 CACNA2D3 DENND5B PFKM BNIP2 OAT BEND7 DES DNAJB13 GCNT2 IQGAP1 TOX3 FAHD1 ATP5MG RMND1 MGST1 CTSD ACMSD CA5A NCKAP5 NOLC1 CHST15 ARHGEF25 HSD17B11 LYPD3 KCNMA1 SNTB1 ANXA13 LRATD2 AMOTL1 BTBD3 KCNK1 COL1A1 CTNS CPED1 LAMB1 RARRES1 CPLANE1 MEIS1 TCEAL6 RBFOX2 SEMA3C NDRG1 EMILIN1 ABRAXAS1 SCRG1 TET1 INAVA CPE GJB1 CGN ARHGEF3 MARK1 CNTNAP2 DDX46 FIP1L1 UBASH3B JAML OLFML2A STARD4 MSN IFT80 CDK5RAP2 SEC24D SERPINC1 RAMP1 SLC22A7 ETFDH LIMK2 MXRA8 KDR GLIS2 NDNF SLN CEP350 RUFY3 CDK4 ASPH ZNF12 ABCE1 DRAM2 SOX4 SERPINA11 CCDC88A HYAL1 MERTK CXCL3 EMC10 FOXO1 TDRP MAP3K20 ARHGAP24 PPCDC PKNOX2 SMAD2 DOP1B CD55 CST6 NFIL3 CEP41 SERPINB9 PARD6B PLXND1 SMPD3 LDLR ETS1 NADSYN1 RALGAPA2 SRPX FGFR1 DRC8 C3 LRP12 MTTP C3orf70 IL33R COMTD1 ARHGAP29 GNB4 ZNF423 SMU1 PCID2 ATP2A2 SLC51A MOGAT3 HEG1 IL2RG IL1R1 SP100 CDC50B BST2 FGFR2 PLSCR5 MARCKS ATG10 PXYLP1 MN1 SHC1 RPS14 ACOX2 GRAMD2B PCOLCE PHTF2 CTHRC1 PTX3 PELI1 COPS2 TSPYL2 RIOK3 SPEG IVNS1ABP TNFSF15 GLYCTK GCNT3 FNIP2 ZFP36L1 PRKCE CHST14 EFNB3 RAPGEF1 PCBP2 ZBTB8A MICU3 RBM12 KCNMB3 RPS15A IL32 RILP CD244 HOXB3 RAB3B ABHD3 HECW2 PLAUR SDSL PDE4C TAFA4 UTP11 EFS NAA15 TEAD1 PROS1 SLC39A5 S100A1 TIAL1 RHOQ MLLT3 SLC2A5 PRR5L CFAP69 HIGD1A RIMKLA G2E3 TUBB3 HAPLN1 SGK2 ST3GAL1 CDCA3 RNASEH2C JADE3 CXorf38 RGCC CPVL COL14A1 EGR2 A1CF FKBP5 DOCK11 NID2 VPS36 PGD CPA4 DDX5 CELF2 TMEM131L CYP2W1 ABI3BP SEC62 BMPR1B GNG7 LIN28A MAGEH1 C5orf46 MSANTD4 SERPINE1 RNF157 CFAP96 BCL2L14 TPM4 AZIN1 RPL32 USP25 PPFIBP2 PAPOLA LTBR SIAE SP3 HOXB4 ZBTB1 ZRANB2 N4BP2L2 TCAIM THBS1 FAM199X PLG TSACC MCTP1 KIF5C IFIT1 F12 EXPH5 PAGE4 TFF1 GXYLT2 CHN2 PIP4P2 NOL4 LGALS3BP LRP11 RARB STAM2 LSS FAM110B CRB3 RSPO3 STXBP6 IGDCC4 GZF1 THY1 HNRNPA0 SPTBN1 DSE CYP2C9 NDFIP1 HSD17B7 ADGRL2 SPP1 LPAR1 DNAJA4 TRIM58 LGALS1 MAFB ANKRD34B KIF26A CLDN2 SLC39A8 TMC5 IPO5 CBS PPL SV2A DNM1 SEC16A CAPN5 TMEM140 ALOX5 PKP4 GYPB CFAP251 FAR2 POLR1B LAPTM5 TCEAL1 FERMT2 CASR TM9SF3 STC2 ATF1 RAP1GAP2 GSTZ1 SPOCK1 PCK1 ECPAS CLTRN HSPA2 TAB3 TRAF5 CD44 DLG1 PLCE1 FRMD4B CDH13 SLC22A9 PDHX LCN15 PYCR1 FGFR1OP2 MECOM EMP1 SGK1 IRF7 PMP22 PRKAR2B DUOXA2 PCP4 CXCL16 MGARP OCA2 ANXA1 HIPK3 CRISPLD2 TRIM33 ADAM19 COL4A1 SSU72 L1TD1 KDM5A KLHL28 CHGB ANKRD37 STXBP1 ESRP2 SLC40A1 EFHD1 DAAM2 SLC25A42 SMIM13 NR1I3 FNBP4 TBL1XR1 LIN28B AASS CSGALNACT2 NR0B2 NAP1L5 PSAT1 CEP128 CDC42EP5 JDP2 TENT5A SLC25A32 GMPS TIMM8B RPL31 RAB7B HSPB8 RUNDC3B KCTD12 MKRN1 ADCY7 ARSB ECM2 SCD5 TTC13 RASA3 CYP7B1 TMED3 GPX7 DNASE1L2 KLF8 ZNF569 TACSTD2 MEGF9 HES6 PDE10A KALRN RNF207 MSH6 SMCO3 PHYHIPL SLC35G2 ITPRID2 SERPINA1 TGFBR3 CRIM1 FZD6 PLXNA2 ZNF827 DMRTA1 SRI DENND1A COL7A1 ERLIN2 LMOD1 KIAA1549 MAGI2 CCDC184 KLF13 KCNJ13 APOC1 DHX33 VTN ACSL5 SLC16A1 SMPDL3B P3H2 RGS5 RASSF8 RAB31 SERINC2 ARMCX2 RGS4 SPART GADD45B DIO3 TIMP1 IL15RA STARD10 NCEH1 BLTP3B SDC3 SKAP1 PHYH ATP9A RHOBTB3 SIL1 NIBAN1 CDK6 VAPA CRTAP ACAA2 ACAT2 GAS6 SCG2 CYP2C8 BCAS1 PYGB ART5 SLC30A1 ELK3 ANXA5 FZD1 LTBP4 LRRFIP1 CDH12 TFF2 TASOR NECTIN4 FOS C19orf33 GOLM1 PLAG1 CHST13 HPX FYN TASOR2 CLRN3 PRICKLE2 MYLIP HPN SRRM1 MLIP ERRFI1 LAMA2 SERPINB7 MTX3 GPCPD1 NDFIP2 ORC6 ITGB6 NAV1 BCO2 PPFIBP1 AUTS2 BMP8A SLC44A3 TFRC AMN TTC7B CHP2 GRAMD2A BATF3 ZNF398 PGM2 GNG2 EPHA3 INPP4B BTBD16 AXIN2 GTF3C6 ZNF503 CCDC50 MAB21L4 LEF1 COPZ2 ARRDC2 SIRT4 DENND4A AQP1 GOSR2 DVL3 GNAS TLE4 WDR47 FBLN5 FGL1 CCN1 CYP2C18 NCOA3 FZD5 EGFL6 GFPT2 CLIC4 AEBP1 MAP2 COBLL1 UGT3A1 TRIM55 DPP7 IER5 AGR2 LY6H C19orf18 COPG2 UGGT1 LTK EPHA4 MVD SLC36A2 WASHC4 RBM11 AREL1 NUP54 TNFRSF11B STMN2 SLC67A1 AK1 SLF1 HINT1 PAN2 TFDP2 KYNU NR5A2 GATM ARHGAP23 WNT2B SQLE WDSUB1 HMGCS1 RAB40B TWIST1 SSPN PRSS3 ZNF883 FLVCR1 TGFBR1 SLCO4A1 CELSR1 EPSTI1 APH1B PTGR3 TMEM160 CFI SLC34A2 CCDC68 PHF10 SLC2A2 PGPEP1 P3H4 ILF3 IRS2 MSR1 GPT FADS2 GMDS NEURL1B SERPINB1 RGS16 HMCN1 VTI1A OSBPL8 CYB5R2 GLT8D1 C1QTNF3 CDCA7L GULP1 CHDH ASL MDFIC PLA2G2A FBLN1 TNNT3 PDK1 PIGZ HAGH GJC1 SYNPO2 RAB3C GGCX OSR2 MCPH1 REEP3 TMEM97 CRY1 SSTR1 KCNN2 HS3ST1 CDH11 FBN2 PTGDS NQO1 MAMDC2 RECK AGR3 CILP COL4A6 A2ML1 MYL9 ID1 PCSK5 BAMBI PIP5K1A SLC23A1 COL9A3 LUM NCAM1 WDR75 RASEF SEMA4C DRGX ADAMTS18 FADS3 ASMTL ADGRL3 PCDH17 FGD1 SPATS2 LRRC20 BHLHE41 SORBS1 MMD EZR RRM2 PARPBP ZNF25 SVIL ADSS1 NEK9 AKT2 LGALS4 PHLDB2 SLCO1A2 SPG21 FAM43A GLI2 EP400 SLC27A2 PARP12 COL16A1 PLA2G4A ANXA10 ZNF354A RRAGD ZRANB3 TSEN2 DGKA KIAA0319 TCEAL3 NAALAD2 ZSCAN16 HPSE KIF9 KLF10 PAMR1 APOM LTB YBX3 ZNF280C ELOVL7 DIRAS3 TCEAL4 CEMIP C2 TMEM68 PPP1CB PRKACB DAB2 LRP2 OLFML3 RFX7 SLC41A1 ALKAL2 SHROOM3 NIBAN2 BAG4 GMNN KLK6 KANK2 MSL1 CEACAM6 KIF1A FSTL1 CLGN PALB2 TMEM45A TMEM268 PPM1A SLC35F2 ACADS MMP7 SLC25A17 GEMIN2 GREM1 ADH4 SCUBE2 KEL ZSCAN2 PCSK9 STXBP4 TBC1D22A DCN PHC1 ZC2HC1A TMEM63A OSR1 FAM229B SH3BP1 DIMT1 CA14 TCIM EVA1A TSPAN1 SH3PXD2A SCGB3A2 MMP9 PCDH10 ADM RIPK3 ADGRG6 TRIL ENTPD5 SYT1 FOXF1 TSPAN8 SLC25A29 ANXA9 GAMT PLA2G7 AKR1B15 CCDC198 LIX1 SKIDA1 WASL CHST11 CXCL17 SPIN1 TRIM45 AOC3 ZNF287 ITIH1 TCF7 NEBL AFF3 HNRNPD USP2 DRC2 SDF2L1 SLC44A2 NEK6 ELF4 CUL1 ZBED3 MGST2 TIGD1 ACAA1 CENPI NIN PNISR ID3 CAMSAP2 SLC25A37 RND3 AGFG2 SLC2A10 FRK
